Paper: PMC12500927
Source: Rummagene, which extracts columns of genes from supplementary tables. Genes are given as human symbols even where the study used another organism, and not in the table's order.

Column: 41598_2025_18662_MOESM1_ESM.docx-7-Gene
Genes (55): U2AF1, ARID1A, NRAS, NFE2L2, FGF19, CTNNB1, KRAS, MET, FGFR1, BRCA1, TERT, PDGFRA, EMSY, ZNF217, BRCA2, NSD3, NTRK1, BRAF, MUTYH, RBM10, MTAP, PRKCI, MCL1, ALK, KEAP1, ERBB2, GNAS, CCND1, NFKBIA, MRE11, RB1, MYC, MDM2, ROS1, ARFRP1, FGF3, RICTOR, SMARCA4, JAK2, CDK4, ATM, RET, SMAD4, TP53, TET2, EGFR, PTEN, SOX2, STK11, CHEK2, NF1, RAD21, DNMT3A, FGF10, PIK3CA

Column: 41598_2025_18662_MOESM1_ESM.docx-8-Biomarker
Genes (8): RB1, EGFR, TP53, STK11, KRAS, ATM, MYC, ALK

Column: 41598_2025_18662_MOESM1_ESM.docx-9-Gene_B
Genes (9): EGFR, KRAS, MYC, ALK, MTAP, STK11, RB1, KEAP1, ATM
